Paper: PMC4117937
Gene lists read by software from the paper's tables and supplementary files (Rummagene). Names were converted to human gene symbols, whatever the organism studied; row order is not kept.

Column: DataSheet1.XLS-Sheet1-Unnamed_3
Caption: 50 SNPs of interest for construction of the GRS are listed in supplemental Table **1**  Click here for additional data file
Genes (26): ABO ANKS1A APOB CXCL12 EDNRA FLT1 GUCY1A1 HDAC9 HHIPL1 IL6R JCAD KCNK5 LIPA LPL MRAS PCSK9 PDGFD PHACTR1 PLG PLPP3 SH2B3 SMG6 TCF21 TRIB1 UBE2Z ZC3HC1
